Paper: PMC12068466
Gene lists read by software from the paper's tables and supplementary files (Rummagene). Names were converted to human gene symbols, whatever the organism studied; row order is not kept.

Column: IJY-18-45.nxml-Table_2-Genes
Genes (9): ATP5PD, COX7C, IL6, MT-ND1, NDUFA3, NRF1, SDHD, SIRT1, TFAM
